Paper: PMC12883397
Gene lists read by software from the paper's tables and supplementary files (Rummagene). Names were converted to human gene symbols, whatever the organism studied; row order is not kept.

Column: Table_2.xlsx-网药UDCA靶点-LEP
Genes (526): TUBB2A, ALB, TNFSF10, FADS1, ELOVL6, CSDE1, SLC35F2, PPARD, CSNK2A1, CLIC4, PTGDR, ACTA1, AVPR1A, SLCO1B3, POLB, THEMIS, STAT3, HNF1A, SMG1, EDNRA, ACBD7, NPC1L1, EZR, CCT3, C1QBP, S100A6, COL3A1, CASP12, ELOVL3, ABCG5, RBP3, RPLP2, STAT1, ZPR1, MECR, C3, AP2M1, CCND3, GSTA2, MRI1, PDPK1, PTMA, SKP1, RPS13, RXRG, NR1H4, EGFR, SPTBN1, SHLD2, IL18, ARNT, ACTA2, PTPN1, VPS4B, GSS, SPEN, CDK4, DLC1, SUB1, COL1A1, ATF4, PRDX6, RPL35A, CYP8B1, NUCB2, DGAT1, NAP1L1, SLC6A9, DNASE2B, IL2, SERP1, PRKCB, CXCL9, PCNA, MAF, SOAT1, PHF3, TNFAIP3, IL10, DDIT3, RELA, RPL6, GRB14, TJP2, ENPP2, PTGER4, PARP1, CD1A, CEBPD, SLC22A6, AACS, PTGER3, MB, SLC27A5, RARA, TXN, TNFRSF10B, MAOB, PPARG, LOX, ACD, HLA-E, MET, LMAN1, IL4, BET1, BACE1, CREBBP, EXOC6, DMGDH, CSE1L, ABCC2, ACTN1, MED7, PLA2G2A, CCND1, FOXM1, SLC6A1, SELL, ICAM3, EIF1, TTN, LTA4H, TBXT, CASP9, OSBPL3, PRNP, SMAD7, SATB2, IL1B, NR0B2, IQUB, THRB, NUDT7, MGLL, NR1I4, PPARA, NMT1, BRS3, ALPL, FFAR1, ZFP36L2, GSTA1, NOS2, EGLN3, RUNX1T1, SLC23A1, PLG, CUL5, CYP7A1, CCNE1, ESR2, DUSP1, EGR1, ME1, CRYAB, MAGI3, EDC3, PHKA2, AQP8, SLC4A2, CCT5, CASP7, CYP7B1, SLCO1A2, MCL1, MMP13, LIPG, RBBP6, ACACB, RAB7A, TGFB1, HDAC1, GSK3B, SSB, IMPDH2, GLUL, OPRM1, SHH, HRAS, CTSB, OPLAH, CYP1A1, AOC3, GCM1, FAM169A, CYB5B, PRKCD, HSPA5, NDST1, SCD5, NME1, TNF, RPL32, WWOX, HSD17B3, SLC51B, ABCC4, AR, SPRY4, LIPC, HSD11B1, CFLAR, GPNMB, HIF1A, NR3C2, RAF1, AHR, ABCB4, RHOBTB3, TIMM9, UGT1A8, GAMT, PTGFR, OPRD1, CEBPB, TGFBI, SLC28A2, RPS28, HMGB2, RNF138, TRPM8, SLC10A2, RHO, MMP9, MAPK1, ARL1, TBXAS1, OPRK1, ABCC1, APAF1, BLVRA, SDHA, UGT1A9, LIF, HAAO, HDAC8, PYGL, RNF181, E2F1, ACR, GPT, SULT2A1, ACACA, PRPS1, KRT18, ERMP1, DLG1, PTGER2, GSTM3, TP53, MDM2, CHRNA7, RPS27L, DAP3, ARG1, MYH9, GSTM2, EPHX2, STMN1, MMP3, AQP4, RIPK1, PRDX1, RPL27, GCLM, HBP1, SIN3A, MT2A, CCL5, CYP26A1, RFFL, CSAD, SLC23A2, MAPK14, TRIB3, DNAJC3, KRT19, AURKA, SYNCRIP, NUDT18, RARG, MSN, GSX2, FADS3, IMPDH1, FZD8, ABCC3, JAK3, NUPR1, F2, CYP2E1, BDH1, NR3C1, GCGR, CHN2, CDKN1A, GPAM, RB1, HCAR2, PTGDR2, PPP1R8, CASP6, SF3B1, UGT1A4, RXRA, LYN, S100B, RPL10, CALCRL, GCLC, DAB1, PADI1, IFNG, HDHD2, S1PR1, CD14, CYB5R3, VDR, SSBP1, OCA2, MDH2, HPN, KCNIP3, NR5A2, ESR1, CXCL8, TGM2, SLC2A2, ELOVL5, SELP, CCL4, STAT5B, SAMD4B, SLC6A4, CLPP, ANKRD28, ARHGAP11A, FASN, SLC10A1, SLC26A1, CXCL1, CCN2, AKR1C1, MAPK3, SLCO1B1, MBP, AURKB, ABCB11, LCN2, TF, CD248, GALM, RARB, UGT2B17, ABCG8, CCKBR, ALAD, TGFBR1, TYMS, GRM5, HRG, MAFG, WDR33, CSPG4, IL6, PACC1, CYP27A1, GSTA5, CAPN2, FGG, FABP6, OTC, FGL1, FADS2, USP7, UGT1A3, APOM, UAP1, FXN, DLAT, ADAM17, CDH1, PTBP1, HSP90AB1, HTATIP2, CDC25B, SPOP, SLC25A5, AKR1C3, ANXA6, ECI1, NUDT9, CXCL10, CDK2, HBA1, GARS1, ACSS2, SLC22A8, SULT1E1, C4BPA, NFE2L2, HMOX1, NR1I2, DPP4, TAT, GPBAR1, EDN2, HGF, RPL39L, GSK3A, TMEM176B, GOT1, CAT, FBP1, GRM1, KRAS, SLC51A, CDH17, CHAT, NR1I3, VAV3, KYNU, EP300, STK3, ALOX5AP, UBD, HMGCR, PNLIPRP1, ACE, BCL2, CD36, CSF1R, EDNRB, CITED2, SCN2A, EGF, CASP1, TBXA2R, HLA-DRA, OAF, FADD, PNLIP, PTGS2, MPO, PLS1, SMAD3, MMP2, ENG, SENP7, UGT2B7, CLC, RORC, AKT1, HSD11B2, HSD17B6, ORM2, DCD, VWF, CXCL2, ABCB1, SCT, AZGP1, WIF1, UGT1A1, BACE2, IGFBP1, MTRR, AKR1C4, EDN1, ITPKC, PRKD2, AADAT, SULT1A1, BIRC5, HDAC6, ATP8B1, CASP8, TAGLN, CDK6, CASP3, SGSM3, IRS2, CYP3A4, SIN3B, CCL2, PERP, GCKR, NQO1, AKR1C2, FABP4, PGR, DHX9, NFKB1, IVL, CCR1, CNP, FGF19, RNASE2, ACVRL1, RAB6A, ATIC, IGFALS, NFKBIA, C8A, SULT1B1, SCD, APOA1, RAC1, HMGCS2, CCN6, SREBF1, YARS1, HNF1B, CACNA2D1, DHFR, RHOA, THRSP, KLF15, LRTM1, BAX, FMO3, CCNA2, USP19, PKLR, PIK3CG

Column: Table_2.xlsx-网药NAFLD靶点-FGFR1
Genes (2126): TFAP2B, MAP2K7, COL21A1, C1QTNF4, L3MBTL3, MMUT, CENPM, GPC4, COX6B1, CCR1, ATP8A2, P4HA1, PTPN1, CPT1A, CDKN2AIP, UBE2D2, CYP2J2, ANK1, ACE2, CLGN, LAP3, GDNF, HSPA4, IL38, HILPDA, CES2, PHF1, CMIP, CLEC4D, RPS24, ZNF365, NOTCH1, IMMT, UGT1A3, HOXD10, SMURF1, IBTK, ITPR3, GREM1, PYCARD, HNRNPCL1, SEC16A, TKT, RREB1, PLA2G4A, BNIP3, POLR3H, VIL1, PHLDB2, MON1B, AKR1A1, ORM1, XDH, SUCO, TGM3, OR1L3, BCL2, TREM2, NOP10, GRM5, IL25, POR, SNRNP200, ADAMTSL1, ZNF638, ROBO1, CTSS, LITAF, AZGP1, INSIG1, MARS1, CAPSL, RRBP1, COL1A1, IL11, CRP, UBD, CFAP299, JUN, RNF5, HBA1, ATP7B, CDKN1A, SUFU, ALDOB, ADH1A, DKK1, ALDH2, DCD, RPS4Y2, RACK1, PCSK9, EYA2, MYH4, SLC26A6, OSTN, CAV3, JUP, IL18, SREBF1, EIF4A2, ZNF300, CAMK1G, FLNA, CDH1, MBTPS1, CCL5, METTL14, BPTF, FNDC5, MTHFR, CD59, IGFBP2, CHI3L1, APOA4, TFR2, BMP6, RETN, APOH, TNFRSF13B, CFD, SHC4, H4C14, C11orf58, LPA, GSS, NAT2, FARSB, MICAL3, RPLP0, IL21, EIF4G1, HLA-DPB1, H4C13, FGB, SIRT1, SERPINB4, MCM5, JAG1, FAM107B, CD68, VIRMA, FPR2, DLG2, SLC22A12, YTHDC2, AHSG, ADAR, DNAJC10, NAA25, CD55, SAT1, APEX1, POLR1C, HBB, FGFR4, CDKN2A, IL19, CXCR5, DRD2, STAT3, NRG4, LTB, EIF6, CRACR2A, CDSN, H2BC4, TRIM67, FLT1, CUL3, HMGCS2, NCF2, NFE2L2, RPLP2, MPZ, CYP4F3, SLC22A11, GPX4, WDR81, PPARD, EXOC3L4, POMP, RPS8, G6PC2, HSPA8, MT-ND6, IFIH1, SPTA1, AGPAT2, AP2B1, TIMP4, HNRNPL, JRKL, APOC3, CHRM3, ALOX12, PCOLCE, GADD45G, IL1RN, BCL2L14, S100A6, FABP12, NUPR1, GFPT1, IFNL4, SOCS7, ZNF687, ESM1, GOLM1, CCAR2, RDH5, SOD3, MPV17, GH1, CDH2, RFT1, ELOVL2, INS, TLR9, KIF1B, RINT1, CELF5, HLA-DPA1, ABO, TMPRSS6, IAH1, PPP1CA, EPHA2, ERLIN2, SLC2A4, DPP4, ALPL, GSR, PDZK1, CD4, PGAM5, RGS5, DRD3, ETV6, CDR2L, CD14, PES1, AGPAT1, CTSB, YARS1, LPCAT3, UNK, FAIM, OGT, ZMIZ1, PSMB9, CXCR6, HTR2A, PPARA, NSMCE2, SMIM29, RPS15, HADHA, CWC22, FADS1, SDCCAG8, TLR6, DEFA1, THBD, NUCB2, NBAS, IL27, PDE11A, IFNA1, CHST8, STK11, DIO1, TET3, MLH1, CUX2, SPRED2, ATP5F1B, PLIN2, MACROD2, SULT2A1, SARDH, GBP2, PON1, ASAH1, ATXN2L, ELK1, PPP1CB, TAP2, KHK, MIF4GD, IGF1R, THBS3, MLKL, VPS37D, HMMR, FABP1, SMLR1, SPOUT1, RPL10A, SF3B1, DPM1, CAT, TM4SF5, SFRP4, DNM3, TBL2, BIRC3, ZAP70, P4HB, PABPC1, FASLG, FIG4, TYSND1, HK1, RAB32, C4orf54, FST, EID1, SPHK1, MDH2, KRT18, CCT8, GCKR, EDA, PARD3, CLCNKA, LRRC75B, SUCNR1, CD82, EP300, DUSP22, FCN2, GPT, SLC44A1, CCK, YWHAE, PHGDH, IFNG, USP13, ATF6B, NFE2, RAB24, RPS2, ELOVL7, GARIN1B, HNRNPU, XPR1, EPAS1, SOAT2, DDX17, ZFP36, SIRT7, CCAR1, MERTK, NPPB, XRCC3, RPL27, SQSTM1, IRF1, ACER3, SLC2A9, HRNR, IGFBP5, SREBF2, IL22RA1, UGT1A6, ACTR3, SIRT5, IRF3, MMP13, PROC, RHD, HLA-DMB, SLC18A1, MYO6, NDUFA13, HLA-DQA2, GBE1, KLF4, DMGDH, COX7A2, CAV1, SEC61A1, PGAM2, NPY, VSIG4, HMGCR, SEC14L3, AQP3, ATAD3A, YWHAZ, BCKDHB, MYO15B, SLC25A10, LIFR, CUL4A, RORA, AQP9, PRSS2, DBH, BBC3, CYP4F2, CAND1, UBR2, CYP1B1, CLTC, ATG4C, CTLA4, GDF11, RICTOR, AGXT, CLCNKB, ULK1, MUC1, OSBPL3, THBS2, RPL37A, TMEM97, CLRN1, DDX60, ANAPC5, ELOVL4, TNFRSF19, ZP4, SAR1B, PSMD2, SENP2, ABCB1, NQO1, MMP7, EXOSC2, HSD17B11, SNAI2, POLR3A, CFLAR, CCN6, SHBG, HNMT, GPNMB, SCAP, TNFSF10, TP53INP1, ABHD10, WDR46, MYO18A, VARS1, UPB1, BTNL2, NR1H4, CD38, NUP85, CDH4, APOF, POMC, MAU2, CCR9, SKIC2, TCF7L2, COPA, HSPH1, SRP68, TOMM40, CPN1, CTSD, SESN2, RPL7, TMEM120A, GRB2, SIRT6, PMS2, SERPINA4, RB1, USP4, MET, DNAJC11, UGDH, GCG, IL1A, MYF5, FHIT, PYROXD2, TRAF1, CLDN2, ACTA2, PRKN, SLC23A2, HLA-DRB1, TOR1B, MYL6B, FGF23, TRPV6, GTF2I, DDX50, PICALM, SDF2L1, PIGA, DDX3X, ATG5, APPL1, G6PC1, MS4A7, UGT1A8, CCL3, TINAG, AGT, BAX, CXCL11, RGS14, VCP, DHCR24, AUP1, CADM3, SBSN, NFKBIL1, STUB1, TMPO, FMO3, OSM, PLCB1, CCT3, TMEM94, PIWIL3, DARS1, FAAH, DSG1, PRPF3, KRT8, SNTA1, SLC6A9, LOXL2, WNT1, SLC25A3, YWHAG, PDGFA, TMEM63B, MEFV, RPS3A, THRB, AATF, IL13, SYVN1, HSPB1, ALMS1, MMP11, WWOX, CUBN, MYL6, SAMM50, ACACA, MFAP2, XXYLT1, ATRN, MRPL43, FMO1, CD300A, MAPK9, EFTUD2, CR1L, RPL23A, TIPE1, LIPA, PTCD1, SUGP1, PRKCE, ADAM10, SNCA, ATP2A2, CHEK2, TRIM8, SELENOP, SLC25A22, DDIT3, SCARB1, PLTP, CASP8, SLC38A8, RUNX1, GABBR2, H2BC11, IL1B, TRIM65, MCM3, CD44, CYP4A11, TATDN1, KRTAP5-5, IL23R, BUD31, TET2, HMGCS1, USP1, DYSF, FGA, ZNF318, XRCC6, CES1, IL17A, STAG1, TH, KIFC1, ARV1, C1QTNF3, TAFA2, ADA2, TRMT10A, OSMR, TNFRSF12A, RPN1, PLA2G2F, CAND2, SERPINE1, RPL12, NTS, CXCL10, NNMT, AOC3, PPARG, PPIG, DDX46, KLHL8, PRKAG2, CRACR2B, H2BC18, CXCL8, FGL1, UBE3A, TLL1, PRR5-ARHGAP8, ADAM15, PLCG2, MYO1B, SELE, PARP1, AKT3, HLA-E, HSPB7, KDM1A, ABCG1, OLR1, VDR, AKR1D1, SNRNP40, NOS3, EGFL8, TFEB, CA2, IGF1, STX17, EIF2AK4, UBE2D3, SLC30A9, ATG16L1, DNAJC21, AKNA, CYP2B6, HDAC8, DNMT1, GSTP1, HSP90AB1, SYNGAP1, EFNA3, DICER1, PRKDC, IGF2BP2, ACTB, CYP17A1, DHX9, TNFSF12-TNFSF13, DNAJB11, SERPINA3, ACADL, RPL24, GSK3A, HTR1E, FAXDC2, SRR, ELOVL1, NPC1L1, RAF1, ARPC1B, GRK2, CCN4, PPIB, ADK, DNAJC13, TLCD2, NBPF3, THRAP3, MTNR1B, NEFL, ITPR2, UGT1A5, HLA-C, HMCES, HNF1A, VPS13C, KALRN, RBP4, APOA5, CDK8, TUBA1C, EIF4A1, MAP3K4, EIF5, CCDC117, FAM3B, RLN2, SHH, NFKBIE, CPS1, SAMD8, TAGLN3, XPNPEP3, DDX60L, STEAP3, MAVS, SFRP5, ESRRG, MYH9, ALG6, HSPB6, NBPF1, ATF3, SMAD4, COQ5, PINK1, INSIG2, IL23A, HDAC9, RUVBL1, FOXD3, LMNA, APOC1, IGF2BP1, IRX3, AGER, PRKCQ, TF, HNRNPA3, G0S2, HSF1, C12orf43, CD274, KEAP1, MYD88, PLXNA2, SCARF1, CFL1, KAT5, IGFBP7, CEL, AHR, LLGL2, CASP2, INPPL1, GBA1, YWHAQ, LBP, PER2, MARK3, GGT5, CASP9, HNRNPA1, AVP, H4C3, CHST12, DDX39B, RPL7A, EGF, CYBB, LARS1, MAPK12, IRS2, RGS6, DYNLL1, MSH6, MAP3K11, FOXO1, TLR1, LEPR, DZIP1L, HLA-DRA, TNC, MAPK14, UGT1A7, ARHGEF19, XPO5, PSMD9, KRT19, TSLP, RPL3, ATP1A1, HSPA5, GCGR, IL18BP, PIK3CD, SLC43A2, MXD3, TXNDC5, MLX, PNPLA2, PCK2, FTH1, SOCS2, BMP8B, CFH, DGAT1, YY1, SLC19A3, AP2A1, SIRT2, CD36, XPO4, LCN1, TNFSF13, SAPCD1, IFNL3, RPS16, P2RX7, ARPC2, UBE2D1, RPS9, HLA-DQA1, GABRA2, HLA-DQB2, ARNT, COA8, PHOX2B, MYBBP1A, COL3A1, COP1, SERPINB12, RPL4, SP110, CARD6, GANAB, FABP3, SLC30A10, VEGFA, CHST2, ABRAXAS1, LYPLAL1, HSPA2, CACNA2D3, COMMD1, CTRC, ATP11A, TUBB, SH3TC2, LATS2, NOS1, PEX2, RND3, TRPC4AP, PRKAG1, TFF3, MST1, SERPIND1, TLR2, FN3KRP, FSTL4, HSP90B1, ADAMTSL2, TNFRSF4, RPS10, GNA12, GPBAR1, ZNF827, ADCY5, PIN1, EGR1, H4C16, NEDD4L, TNFSF18, FABP5, ANXA2, F2, RHBDF2, SLC6A3, SCT, NCAN, FOXA1, KHDRBS3, FIGN, NDUFS1, GSK3B, CPLANE2, H1-4, SERPINA12, SERPINF2, ADH6, DNMBP, SRSF6, IL34, TM6SF2, RPS18, METTL3, H4C15, H4C12, HP, PARVB, HSPA1A, AIM2, TPT1, BRD2, PHLPP2, MPO, SMAD3, ACADS, PSD3, SNX17, AR, DDX5, CACNA2D1, ITGB3BP, TNFRSF11B, HNRNPH1, SLC23A1, PDIA6, OLFM4, NRXN3, ZG16B, RPL30, CYLD, NR1H3, PPT2, HCFC1, IGL, GIGYF2, PRKCA, DNAJA1, TRIM59, LEPROT, RARRES2, THBS1, PSG1, MRPS7, SLC25A47, RPS11, CMKLR1, RNF214, CHIT1, SCD, TSC22D4, GSTK1, MMP1, RPS6KB1, ICAM1, WASHC5, SLC17A2, AKT1, BMP2, ACLY, IDH1, CENPW, FDFT1, IGFBP3, TAOK1, BMP4, YAP1, TP53, PRKAA2, GLP1R, FN1, PDE1C, NCOA3, PHF19, CRHR1, XRCC5, SAR1A, UBXN1, SLC19A1, GPLD1, TXNIP, GPR55, TSPO, PUF60, RUVBL2, ATP5MF, SLC9A9, CRAT, DDX1, NOTCH2NLC, MAOA, PDXK, SCGN, PKLR, EIF2AK2, GON4L, CCDC63, ZNF101, GPI, CPT2, PDAP1, IL16, LOC124905027, LPIN3, DROSHA, SLC27A5, DNAH8, RBFOX1, NAT9, CCRL2, RPS23, C4A, MDM2, SCARB2, GNAI2, PRDX6, PPIF, HMGA1, EYA1, PSMB8, H4C5, BIRC5, IL1RAPL2, ZC3H12A, CILP2, SLC4A4, ALDH1B1, PDGFC, ERCC2, NMBR, BCO1, MYDGF, HNRNPF, NR1H2, SLC39A4, SLC9C2, LPIN1, SLC25A13, TYW2, AMZ1, DRG2, DHX16, AGXT2, B3GALT4, CSF1, BTBD9, SDC1, TLCD1, SH2B1, CCL2, SMPD1, AKR1B10, APOB, VMP1, ADH5, SLC10A1, CLU, YIPF1, CCT2, CASP3, ZHX2, TACR2, FADS2, MSH5, RTCB, CEBPA, HNF4A, ACSM2B, BUD13, NFE2L1, FABP6, CROCC, CASKIN2, CALD1, PKD2, HHIP, TRIM45, LRP5, DNMT3A, TNFAIP3, SERPINB3, SLC17A1, OPRD1, PTPRG, SLC17A3, TLR4, SLCO1B1, GLT8D2, PLB1, ROCK1, CETP, UCP1, PHLDA1, TNF, PRKAB2, PLEKHG5, TRAPPC9, LIPC, HGF, RTRAF, GRHL2, LTBP3, CWF19L1, NR1I3, DEPTOR, ITIH2, LOC124901225, RNGTT, FGF21, LCP1, MYO1A, SPINK1, BMPR2, PDIA4, GPX1, UGT1A1, NRCAM, CCL19, TLR5, ATM, AIFM1, BCO2, ECM1, LCN2, RPL17-C18orf32, ERLIN1, STOX1, SOD1, NT5C, SHC1, VPS53, NADK2, E2F2, FARSA, S100A9, NRG1, SEL1L3, FAM3D, NPEPPS, FETUB, ECH1, FABP4, CPLX3, PLAU, ABCB7, OFD1, TMX1, RGS4, FDPS, HNRNPK, CFI, BRAT1, CRH, FAS, GAN, APC, POGLUT1, RELA, LGALS3BP, HLA-DOA, NRG3, SLC7A9, JCAD, TET1, SLC27A3, SMAD7, HSD11B1, CDK9, IFT172, C16orf95, ALPK2, SVIL, H4C11, PTGS2, TOGARAM2, CCN2, FAT4, FBN1, NLRC3, ANGPT2, ATG3, ABCC2, MAIP1, LPL, SLC40A1, PALB2, MYO1D, BGLAP, PEX26, NUDT4, MUTYH, MKRN2, GCN1, RPL9, CFAP418, SIRT4, SPOP, GPSM3, UCHL1, TLCD3A, EZH2, SRSF4, SGIP1, TRAF3, ADIPOR2, UCP3, SI, STK26, SMPD3, MICA, SAG, PRPF8, FOS, VCAM1, CISD2, HSD17B13, ANGPTL3, UBE2N, SERPINA6, GSDMD, USP11, TRB, PPP2R2B, FABP7, RPL8, NR0B2, GPC6, SMARCAL1, ARPC4, ENHO, UBAP2L, CYP46A1, BLVRA, LTF, CYP2A6, PBX4, CASR, C9orf78, CDK3, OGG1, GALNT2, PLIN1, NCAM2, BAMBI, MTARC1, ACAT1, SLC39A14, HSPD1, MT-ND3, DNAJC15, IL6R, POLR2D, CNR1, PNPLA3, DPH1, LHFPL3, RPL5, CXCR3, MAP3K7, ELOVL5, INSR, GDF2, HERPUD2, EGFR, ONECUT2, CEACAM5, NEU1, ATF6, PRKAA1, INHBE, FNDC3B, ZBTB7A, HEXB, TPM1, AEBP1, NRAS, EIF3E, SDR42E1, CREB1, PALLD, SIK3, PSEN2, SH3RF2, SLAMF1, CTPS1, USF1, YBX3, CYP1A2, CCL20, HDAC1, MAPK1, MGAM, GPC5, CCT4, GNB3, SLC17A4, ABCB11, USP10, EIF2B4, CAPN10, GOT1, ADRB1, KPRP, ACACB, ARRB1, BAZ1B, SLC1A3, PLAUR, GPANK1, GLS, RPS15A, TRIM21, TRIB1, PPP1R17, HTT, MYC, NDUFB3, TAGLN, FABP2, CAD, CHD9, NELFE, SPP1, IP6K1, RIPK3, GALR1, PDE4A, LECT2, TAFA5, CASP7, INS-IGF2, SAP30BP, GHRL, INSC, VIM, TAF11, CAMKK2, HLA-B, TIPE2, MAP3K5, CCL4, SIRT3, MAP3K8, PROM1, COLGALT1, LY6G5B, MASP1, MCM7, RASIP1, CDK5RAP2, PCBP2, EIF2AK3, PKNOX1, GGT1, TMSB4X, RBM14, TMBIM1, SF3B3, DAXX, HLA-DRB5, HBS1L, TXN, PEMT, CREBZF, TTYH3, CYP8B1, WWTR1, SP1, BMP3, IRGM, TAMM41, UBA52, SLC27A1, ANKK1, ADIPOQ, TAP1, PITPNB, ACOX1, CYP2E1, EPHX1, SLC27A2, CSTA, DNAJC6, ALCAM, FAT1, LRP6, COBLL1, LRRC8A, SMIM20, TAX1BP1, RPS5, FN3K, RAMP3, TLR3, CXCR4, MASP2, RARS1, SEC16B, UBXN10, TUBA8, DHX15, PEG10, CYP1A1, ESR1, IL10, USP9X, RPTOR, BSCL2, GLUD1, C1QTNF1, IL18R1, TPM3, SLC25A12, PRL, NDRG2, S100A7, H4C6, APOE, LZTS2, IFNA2, MFGE8, FAT2, ELOVL6, MICB, PWWP3A, CSNK2B, RNF6, ARCN1, LEP, IL36B, EPHX2, MRC1, ZBTB17, ADAMTS9, HLX, TRIM28, HNRNPUL1, P2RY6, UTRN, SORCS3, TXNL1, MT-CYB, MSH2, DMRTA1, ABCG8, S100A8, NFIC, SIK2, LRPPRC, BBS5, ALPI, TSEN2, ZNF267, CYBA, WFS1, CTDNEP1, PDK4, ADH7, RNF220, ADH1C, RPL13, ABCA1, TXNRD1, MAD2L1BP, SERPINA1, TJP2, HTRA2, PIP5K1B, ZNF513, HIF3A, STING1, PSME2, CEP192, HIGD1A, PFKFB3, MC4R, FBXO42, CELSR2, CPB2, EDEM2, ELANE, DRD1, NOD2, PARK7, BDNF, DBT, PPM1K, CD5L, ANGPTL2, SPECC1L, TARDBP, KIF11, PHB1, DLG5, VAV2, CX3CR1, PIK3CA, CIMIP2B, TLCD4-RWDD3, SOD2, PLEKHO1, ADIPOR1, LAMP3, LIAT1, GNB4, HNRNPA2B1, PCSK7, CP, IL33, TPM2, MMP2, FAP, RPL6, FAM3A, DGCR8, CBS, ALB, PTEN, CLCF1, OR10J5, MTNR1A, KLB, SRRM2, KRTCAP2, WTAP, GDF15, KLF3, NAT1, EIF3L, ABCG2, BIRC2, TUG1, KCNQ3, IGFBP1, DYNC2I2, NOS2, TNFAIP2, TGM2, MORF4L1, CRELD2, PABIR1, APPL2, OLFM2, FBXO2, IRS1, GTF3C2, NECAP2, C1QTNF9, MBOAT7, MSR1, TUBGCP3, ADAMTS18, SELP, ACADM, TBX20, LFNG, MPC1, BPIFA1, OPRM1, SPDL1, IARS1, KDM4B, NAMPT, H2AC20, MLEC, UBQLN4, CRTC1, PCDH9, SLC46A3, RTN4, MNT, CDH5, PIP, RING1, DSP, CCND1, NCF1, HNRNPC, PDGFRB, AQP7, SMOC2, HYOU1, PACSIN2, ABCC3, PC, SLC3A2, OTC, ZPR1, DNAAF9, RPGRIP1L, VGLL4, HKDC1, TP53BP2, BID, GNMT, MYO1C, TWIST2, MYH10, HSPA9, CDK4, ASTN2, SIDT2, PLIN5, C11orf65, ERP29, RXRA, RETNLB, ST8SIA1, SPARC, GRN, GPR26, MOGAT2, DOCK7, PIK3R3, STAT1, MEI4, INTS8, WDR1, RPS27A, YIPF6, CCNC, ILF2, EFNA4-EFNA3, NLRC4, RIPK1, BRAP, FTL, CXCL16, GBA3, EFNA1, TMOD3, FARP1, PPP2CA, BCAP31, GPAM, STK17B, TIMP2, KANK4, LYN, TJAP1, TRIB3, ANXA3, CAPZA2, BAG5, HLA-DQB1, MFN2, TPM4, GLO1, LEAP2, CKAP4, KCNMA1, AHSA1, SDC4, ACSM2A, FAM171A1, EIF4A3, APOA2, SPINK5, CANX, PTPRD, PEPD, TULP1, FSTL3, TSKU, PLCXD2, SERPINH1, WHR1, HJV, LOXL1, PIGC, STK3, TGFB1, RCOR1, SLC13A5, ILF3, EPRS1, SLC34A2, PKHD1, CCN1, IL6ST, SIK1, ST18, TGFBR1, POSTN, WDR82, PRMT7, BRAF, ANXA11, IL1R1, TERT, FXN, LDLR, H4C9, ANGPTL8, CCL11, DDAH2, PHF2, RNF114, HLA-DOB, GAL, AMH, MAP3K14, CXCL9, CTNNB1, CEBPG, ALAD, ADRB2, DNAJB12, KRTCAP3, HSP90AA1, SLC7A11, ATP2C1, DNAAF11, FGL2, CHCHD2, GPT2, GHR, DCLK1, SLC25A1, C3, SLC27A4, CX3CL1, FAM131C, KDM6B, YBX1, TRAF6, ADH1B, DNASE1, SERPINA7, NGF, PHLPP1, H2BC21, TBP, FUT2, DAP3, SLC39A12, ANXA9, SCTR, PBXIP1, QARS1, NUCLEOLIN, HMGB1, FAF2, CNR2, NUDT21, TRIM32, TNFRSF1A, NCOA5, RB1CC1, ALPP, PTBP1, CEBPB, ATP5MF-PTCD1, TNIP3, VTN, GIPR, ADAM17, CGAS, UROC1, ABHD5, GRIA3, RHCE, SLC39A8, SPEN, CLCN2, ACTR2, ARG1, GARS1, RPL10, NRP1, CIDEB, CIDEC, KLF10, INAVA, EIF3B, FFAR4, TSC1, PPARGC1A, H1-3, MLXIPL, LENG1, CASP6, VEGFB, PZP, SLC5A2, GPR180, MAPK13, USP7, KHDC4, MTOR, KL, BTN3A2, PPP3CA, ACOT12, HSD17B1, DDB1, AFF3, NEDD9, HUWE1, ITGA8, LUM, A2M, LOX, SMARCA4, AREG, DUSP14, PRMT3, TRIM2, UBE2L3, F3, TTR, MYL2, PRDX5, PRSS1, CDKN3, STK25, DDRGK1, FTO, LCAT, LIPE, HFE, SLC25A11, FCRL3, TCP1, CYGB, PDCD1, MTX1, KMT2C, ARRDC3, NFKB1, PROCR, OTUD5, ACSL3, NYAP2, AHNAK, ECE1, HPS1, HSCB, HIC1, GOT2, EHBP1L1, LGALS3, PLA2G1B, PRKACG, PCBP1, CNTNAP2, HNRNPM, TMEM170B, LEMD2, RUNX3, KLF6, PXDN, APLNR, HIF1A, IL6, MYL12B, FKBPL, TRIM47, AMPH, DRD4, SPTBN1, SLC27A6, STK24, GAPDH, INHBB, CCR2, GSTT1, CERS5, APP, SLC2A1, ACE, NDUFAF6, TRIM33, HELQ, LILRB2, RPS17, SLC50A1, AS3MT, RWDD3, PON2, RPS6KA3, SPATA21, NR5A2, OVCA2, UCP2, SPTAN1, SMG6, HAMP, OTUB1, BMPR1A, HARS1, AGL, TNFRSF1B, RFLNB, SERPINF1, HS3ST1, GATA4, GCLC, BRCA1, TRIM31, ABCA4, WBP2, PRKCD, UFM1, GFER, PDE8B, TMBIM6, SRSF1, VWF, LRRFIP2, SERPINC1, SUB1, MTTP, DUSP26, SLC6A4, EBNA1BP2, STX6, CDKAL1, DERL1, HIF1AN, LRRK2, BASP1, EEA1, USP5, ERN1, NREP, MMP10, GPR39, ATP5F1A, HMOX1, ABCB4, USP14, TRAP1, SRRM1, PTX3, APLN, TCN1, MYH2, RGL2, REN, CCT5, PSMC2, IRAK1BP1, SELENOW, AGR3, CFTR, MACROH2A2, TSHB, E2F1, ZNF701, APOA1, SLC17A5, SH3BP5, CDH6, SPPL3, SAP18, H4C1, ALDH9A1, PLEKHF2, PTPRU, H4C4, LMO7, STAT5A, FBXO30, CBLB, ZNF512, FGF19, MMP9, NOX4, MYB, RUBCNL, CDK1, EIF3F, PSRC1, TRIM38, AXL, TUBA1A, CYP3A4, RBIS, KIAA0319L, USP20, VPS52, TM6SF1, AFP, RPS4X, SOST, FASN, FLG2, RANGAP1, STEAP4, SEMA5A, PNPLA7, FYB1, HERC4, TGFBR2, C8orf34, SLC17A9, RSPO3, TM2D1, ELAVL1, H4C2, HCAR2, TTC28, TMEM132B, DLST, FBXW7, XBP1, FMO4, PKM, UFL1, SRSF7, CYP7A1, IFNAR1, HRAS, TP53BP1, INHBA, NUP188, SLC2A8, PIK3CB, JAZF1, NFIB, ARHGAP8, GCK, DCLK2, EDC4, UGT1A4, NLRP2, S100A11, CCR6, DXO, CERS4, IL37, KRAS, AGTRAP, PLPPR4, CXADR, CPOX, PRKAB1, SETD1B, LMBRD1, TMC4, P2RX4, ATG7, ADH4, PXK, WNT5A, ATP5F1E, MME, GID4, YWHAB, PCSK5, TOR1A, NLRP3, ACADVL, TIMP1, ATF4, MATR3, TLCD4, ADRB3, BLOC1S2, COL13A1, CIDEA, KRT7, IL4, TARBP1, PIK3CG, AKT2, MIF, AGTR1, RD3L, NR1I2, TTF2, MAT2A, HLA-DMA, FAM174A, STAR, ITSN1, PTPN11, IRF5, NMT2, PPP1R3B, AP2A2, CD163, GYG1, TNFSF11, PDIA2, ENPP1, SYN2, GSTM1, GGA3, DGAT2, ENPP2, COPS6, UGT1A9, SLF2, ARL15, H4C8, CARMIL1, PRDX1, SNRPD2, HSPA6, MAS1, GATAD2A, SNX8, DESI1, PRKD1, SLC16A9, FUNDC2, GC, BRCA2, SEC63, EEF1A1, MAPK8, ITLN1, CHUK, ASS1, REPIN1, TNNI3K, MRTFA, CDH26, WNT3A, IL36A, PABPC4, TXNRD2, BCAT1, UGT1A10, PNLIPRP2, SENP3, MTRR, PPDPF, MAP2K4, MYH14, CNTN5
